Paper: PMC10647066
Source: Rummagene, which extracts columns of genes from supplementary tables. Genes are given as human symbols even where the study used another organism, and not in the table's order.

Column: 12885_2023_Article_11527.nxml--Antibody_Name
Caption: and was incubated with primary antibodies at 4ºC overnight, followed by secondary antibodies (Table **3**)  The antibodies used in this studyCACYBPCDH1CUL1CTNNB1EIF2B1ESCO2FlagGADPHHDAC2LGALS3MATR3STAT1
Genes (10): CACYBP, CDH1, CTNNB1, CUL1, EIF2B1, ESCO2, HDAC2, LGALS3, MATR3, STAT1
